Paper: PMC9849114
Gene lists read by software from the paper's tables and supplementary files (Rummagene). Names were converted to human gene symbols, whatever the organism studied; row order is not kept.

Column: 40854_2022_Article_443.nxml--Code
Caption: present in this phase, πj = 0. Accordingly, the weights are calculated (refer Table **6**)  Criteria weightsC1C2C3C4C5C6C7
Genes (5): C6, C4A, C7, C3, C2

Column: 40854_2022_Article_443.nxml--Criteria
Caption: present in this phase, πj = 0. Accordingly, the weights are calculated (refer Table **6**)  Criteria weightsC1C2C3C4C5C6C7
Genes (6): C7, C3, C4A, C5, C6, C2
